Paper: PMC2936296
Source: Rummagene, which extracts columns of genes from supplementary tables. Genes are given as human symbols even where the study used another organism, and not in the table's order.

Column: 1752-0509-4-117-S4.XLS-Supplementary_Table4_TFs-TF_Name
Caption: in the promoter regions of human genes in the InnateDB curated interactome (Additional file **4**)  Additional file 4Transcription factor binding site analysis of the 2089 human genes which are interaction participants in the InnateDB curated interactome revealing which transcription factor binding sites are statistically over-represented in the promoter regions of these genes  Click here for file
Genes (141): AHR AIRE ALX4 AR ARID5B ATF1 ATF3 ATF4 ATF6 BACH1 BPTF CEBPA CEBPB CEBPD CEBPG CREB1 CRX CUX1 E2F1 E4F1 EGR1 ELF1 ELF2 ELK1 ELK4 EP300 ESR1 ESRRA ETS1 ETV4 ETV7 FOXA1 FOXC2 FOXD1 FOXD3 FOXJ2 FOXM1 FOXO1 FOXO4 FOXP3 GATA4 GCM1 GLI1 GTF2I HES1 HLF HNF1A HNF4A HSF1 IRF1 IRF2 IRF7 IRF8 LEF1 LHX3 LMO2 MAX MEF2A MITF MTF1 MYB MYBL2 MYC MZF1 NFE2 NFE2L2 NFIC NFIL3 NFKB1 NKX2-1 NKX2-2 NKX2-5 NKX3-1 NKX6-2 NR1H3 NR1H4 NR1I3 NR2F1 NR2F2 NR3C1 NRF1 ONECUT1 PAX1 PAX2 PAX5 PAX6 PAX8 PBX1 PDX1 PITX2 POU1F1 POU2AF1 POU2F1 POU3F1 POU3F2 PPARA PPARG RARA REL RELA REST RFX1 RORA RREB1 RUNX1 RUNX2 SETD2 SMAD1 SMAD3 SMAD4 SOX10 SOX9 SP1 SP3 SPI1 SREBF1 SRF SRY STAT1 STAT5A TAL1 TBX5 TCF12 TCF3 TEF TFAP2A TFAP4 TFDP1 TLX2 TP53 TP63 USF1 VDR VSX2 XBP1 YY1 ZBTB6 ZEB1 ZFHX3 ZIC2 ZNF148

Column: 1752-0509-4-117.nxml--Gene
Caption: curated human interactions was analysed using the cytoHubba plugin [30] (http://hub.iis.sinica.edu.tw/cytoHubba/) for Cytoscape 2.6.3 [3**1**]  Top 50 hub nodes in the InnateDB-curated human innate immunity interactomeENSG00000173039ENSG00000168036ENSG00000125347ENSG00000175104ENSG00000115415ENSG00000142208ENSG00000109320ENSG00000104365ENSG00000100393ENSG00000213341ENSG00000184216ENSG00000100030ENSG00000126456ENSG00000135341ENSG00000127191ENSG00000112851ENSG00000101400ENSG00000161011ENSG00000168610ENSG00000073009ENSG00000162924ENSG00000100906ENSG00000168310ENSG00000164305ENSG00000067606ENSG00000023445ENSG00000137265ENSG00000140968ENSG00000107643ENSG00000198793ENSG00000064012ENSG00000169429ENSG00000185507ENSG00000177606ENSG00000112062ENSG00000101966ENSG00000088888ENSG00000070061ENSG00000165699ENSG00000110330ENSG00000132155ENSG00000055130ENSG00000174775ENSG00000137275ENSG00000100453ENSG00000077150ENSG00000145675ENSG00000102882ENSG00000172936ENSG00000149269
Genes (50): AKT1 BIRC2 BIRC3 CASP3 CASP8 CHUK CTNNB1 CUL1 CXCL8 ELP1 EP300 ERBIN GZMB HRAS IKBKB IKBKG IRAK1 IRF1 IRF2 IRF3 IRF4 IRF7 IRF8 JUN MAP3K7 MAPK1 MAPK14 MAPK3 MAPK8 MAVS MTOR MYD88 NFKB1 NFKB2 NFKBIA PAK1 PIK3R1 PRKCZ RAF1 REL RELA RIPK1 SNTA1 SQSTM1 STAT1 STAT3 TRAF2 TRAF6 TSC1 XIAP

Column: 1752-0509-4-117.nxml--Ensembl_ID
Genes (49): AKT1 BIRC2 BIRC3 CASP3 CASP8 CHUK CTNNB1 CUL1 CXCL8 ELP1 EP300 ERBIN GZMB HRAS IKBKB IRAK1 IRF1 IRF2 IRF3 IRF4 IRF7 IRF8 JUN MAP3K7 MAPK1 MAPK14 MAPK3 MAPK8 MAVS MTOR MYD88 NFKB1 NFKB2 NFKBIA PAK1 PIK3R1 PRKCZ RAF1 REL RELA RIPK1 SNTA1 SQSTM1 STAT1 STAT3 TRAF2 TRAF6 TSC1 XIAP

Column: 1752-0509-4-117-S1.XLS-InnateDB_interactome_human_gene-Gene_symbol
Caption: The InnateDB curated interactome includes more than 2,000 human genes and more than **1**  Additional file 1Details of the 2089 human genes which are interaction participants in the InnateDB curated interactome  Click here for file
Genes (2041): A2M AAMP AATF ABCA1 ABCC2 ABCC4 ABL1 ABR ABRAXAS2 ACACA ACAP1 ACHE ACKR1 ACTA2 ACTB ACTL6A ACTN1 ACTN2 ACVR1 ACVR1B ACVR2A ACVR2B ACVRL1 ADAM17 ADAMTS13 ADAMTS6 ADGRB2 ADGRB3 ADH5 ADH6 ADIPOQ ADRA1D ADRA2A ADRB1 ADRB2 AFDN AFP AGT AGTR1 AGTR2 AHR AICDA AIM2 AJAP1 AJUBA AK1 AKNA AKT1 AKT1S1 AKT2 AKT3 ALK ALOX15 ALOX5 ALPI ALPL ALPP ALS2 ANK2 ANP32A ANXA2 ANXA5 AP1B1 AP2M1 AP3B1 APAF1 APBB1 APBB2 APC APEX1 APP APPL1 APPL2 AQP3 AR ARAF ARF1 ARF6 ARFGEF2 ARHGAP21 ARHGDIA ARHGEF1 ARHGEF11 ARHGEF12 ARHGEF6 ARHGEF7 ARNT ARRB1 ARRB2 ARVCF ASB3 ASCC2 ATF1 ATF2 ATF3 ATF4 ATF7 ATG12 ATG13 ATG16L1 ATG5 ATM ATP1A1 ATP1A3 ATP1B2 ATP2B1 ATP2B2 ATP2B4 ATP6V0B ATR ATRX ATXN1 AURKA AXIN1 AXL AZI2 B2M B4GALT1 BABAM1 BAD BAG2 BAG6 BANF1 BARD1 BATF BAX BBC3 BCAR1 BCL10 BCL11B BCL2 BCL2A1 BCL2L1 BCL2L11 BCL3 BCL6 BCL9 BCR BECN1 BEX3 BGN BID BIN1 BIRC2 BIRC3 BIRC5 BIRC6 BIRC7 BLM BLNK BLVRA BMF BMP2 BMP3 BMP6 BMP7 BMPR1A BMPR1B BMPR2 BMX BNIP3 BNIP3L BRAF BRAP BRCA1 BRCA2 BRCC3 BRD2 BRD7 BRD8 BRF2 BST2 BTBD10 BTF3 BTK BTRC C1QA C1QB C1QBP C1QC C1R C1S C2 C3 C3AR1 C4A C4B CAD CALCOCO2 CALD1 CALM1 CALM2 CALM3 CAMK1G CAMK2A CAMK2B CAMK2D CAMK2G CAMP CAND1 CANX CAPN1 CAPN2 CAPNS1 CARD10 CARD11 CARD16 CARD18 CARD6 CARD8 CARD9 CARHSP1 CASK CASP1 CASP10 CASP2 CASP3 CASP4 CASP5 CASP6 CASP7 CASP8 CASP8AP2 CASP9 CAT CAV1 CBL CBLB CBX5 CCDC50 CCDC88A CCL1 CCL11 CCL13 CCL15 CCL17 CCL19 CCL2 CCL20 CCL21 CCL22 CCL23 CCL26 CCL3 CCL4 CCL5 CCL7 CCL8 CCM2 CCNA1 CCNA2 CCNB1 CCNC CCND1 CCND2 CCNE1 CCNG2 CCR1 CCR2 CCR3 CCR5 CCT5 CD14 CD1D CD200 CD247 CD28 CD2AP CD300LB CD36 CD37 CD38 CD3D CD3E CD3G CD4 CD40 CD40LG CD44 CD46 CD47 CD63 CD68 CD69 CD74 CD82 CD9 CDC25A CDC34 CDC37 CDC42 CDC42EP1 CDC73 CDH1 CDH2 CDH24 CDH3 CDH5 CDK2 CDK6 CDK9 CDKN1A CDKN1B CDKN1C CDKN2A CDKN2B CDR2 CDX2 CDYL CEACAM1 CEACAM3 CEBPA CEBPB CEBPD CENPE CFB CFH CFHR4 CFI CFLAR CFTR CHD3 CHD8 CHEK1 CHEK2 CHRNA1 CHST11 CHTF8 CHUK CIITA CISH CLEC1B CLEC4C CLEC7A CLEC9A CLIP1 CLIP3 CLK2 CLTC CLU CMC4 CNN3 CNPY3 COL1A2 COL3A1 COL4A2 COL5A1 COMMD1 COPB1 COPS2 COPS3 COPS4 COPS5 COPS6 COPS7A COPS8 CR2 CRCP CREB1 CREBBP CREM CRK CRKL CRP CRTAM CRYAB CSDC2 CSF1 CSF1R CSF2 CSF2RA CSF2RB CSF3R CSK CSNK1A1 CSNK1E CSNK1G2 CSNK2A1 CSNK2A2 CSNK2B CST5 CST9 CSTF2 CTBP1 CTBS CTCF CTLA4 CTNNA1 CTNNAL1 CTNNB1 CTNND1 CTNND2 CTPS1 CTR9 CTSB CTSD CTSG CTSS CTTN CUEDC2 CUL1 CUL2 CUL3 CUL4A CUL4B CUL5 CUL7 CUX1 CUX2 CXCL1 CXCL10 CXCL11 CXCL12 CXCL13 CXCL2 CXCL3 CXCL5 CXCL6 CXCL8 CXCL9 CXCR2 CXCR4 CYB5A CYBA CYBB CYLD CYP1A1 CYTH1 CYTIP DAB2IP DAP3 DAPK1 DAPK3 DAXX DCTN1 DDIT3 DDX1 DDX17 DDX24 DDX3X DDX5 DEDD DEDD2 DEF6 DEFA1 DEFB1 DFFA DGKZ DHRS7 DHX36 DHX58 DHX9 DIABLO DISC1 DKC1 DKK1 DLG1 DLG4 DMAP1 DMRTB1 DNAH1 DNAJA1 DNAJA3 DNAJB11 DNAJC3 DNM1 DNMT1 DOCK1 DOCK7 DOK1 DR1 DRAP1 DSP DST DUOX2 DUSP1 DUSP10 DUSP16 DUSP2 DUSP26 DUSP4 DUSP6 DUT DVL2 DYNC1H1 DYNC2I2 DYNLL1 DYRK1B DYRK2 E2F1 E2F4 E2F6 E4F1 EBAG9 EBI3 ECHS1 ECSIT EDA2R EDARADD EED EEF1A1 EEF1D EEF2 EEF2K EFEMP2 EGFR EGLN1 EGLN2 EGLN3 EGR1 EGR2 EGR3 EHMT2 EIF1 EIF1B EIF2AK2 EIF3A EIF3B EIF3C EIF3D EIF3E EIF3F EIF3G EIF3H EIF3I EIF3J EIF4A1 EIF4A2 EIF4A3 EIF4B EIF4E EIF4E2 EIF4EBP1 EIF4EBP2 EIF4ENIF1 EIF4G1 EIF4G2 EIF4G3 EIF4H EIF6 ELANE ELAVL1 ELAVL4 ELF1 ELF3 ELK1 ELK4 ELL2 ELOA ELOB ELOC ELP1 ELP2 ELP3 ELP4 EMD ENG ENTREP3 EP300 EP400 EPAS1 EPB41L1 EPC1 EPC2 EPOR EPRS1 ERAP1 ERAP2 ERBB2 ERBB4 ERBIN ERCC2 ERCC3 ERCC5 ERLIN1 ERRFI1 ESPL1 ESR1 ETS1 ETV6 EVL EWSR1 EXOC2 EXOC3 EXOC4 EXOSC2 EZH2 EZR F11R F2RL1 F8A2 FABP1 FADD FAF1 FANCA FANCF FAS FASLG FBH1 FBN1 FBXO2 FBXO25 FBXO27 FBXO31 FBXO4 FBXO42 FBXO44 FBXO5 FBXO6 FBXO7 FBXW11 FBXW2 FBXW5 FBXW8 FCER1G FCER2 FCGR1A FCGR2A FCGRT FCN2 FEM1B FEZ1 FEZ2 FGA FGF2 FGF20 FGFR1 FGG FGR FHL1 FHL2 FHL3 FKBP14 FKBP1A FKBP4 FKBP8 FLI1 FLNA FLT1 FLT3 FN1 FOS FOSL1 FOSL2 FOXA1 FOXG1 FOXK2 FOXO1 FOXO3 FOXO4 FOXP3 FRAT2 FSHR FTH1 FUS FUT7 FXR1 FYN GAB1 GAB2 GABARAP GABARAPL1 GABARAPL2 GABPA GABPB1 GADD45A GAPDH GAS6 GATA1 GATA2 GATA3 GATA4 GBP1 GCKR GCLC GCLM GCM1 GDA GDF5 GEMIN4 GEMIN5 GFAP GFI1B GH1 GHR GIPC1 GIT2 GJB2 GLDC GLI2 GLI3 GLMN GMEB1 GNA11 GNA15 GNAI2 GNAQ GNAS GOLGA2 GOPC GORASP2 GP1BA GPHN GPRASP1 GPS1 GPS2 GPSM2 GRB10 GRB2 GRIN2C GRIP1 GSK3B GSPT1 GSR GTF2B GTF2F1 GTF2I GUCY1A1 GUCY1A2 GULP1 GZMA GZMB GZMH GZMK GZMM H1-4 H2AC16 H2BC21 H3-3A H3-3B H3-4 H3C1 H4C16 HABP2 HABP4 HAL HAX1 HBA2 HCK HDAC1 HDAC2 HDAC3 HDAC4 HDAC5 HDAC7 HERC3 HERC6 HFE HGF HGS HHAT HIF1A HINT1 HJV HLA-A HLA-DRA HLA-G HMGA1 HMGA2 HMGB1 HMGCR HNF1A HNF1B HNF4A HNRNPA1 HNRNPA2B1 HNRNPC HNRNPD HNRNPK HNRNPM HNRNPU HNRNPUL1 HOPX HOXA10 HOXA9 HOXC6 HRAS HSD17B2 HSD17B4 HSF1 HSF4 HSP90AA1 HSP90AB1 HSP90B1 HSPA1A HSPA1B HSPA4 HSPA5 HSPA6 HSPA8 HSPB1 HSPB2 HSPD1 HTR2B HTR2C HTR6 HTRA2 HTRA4 HTT ICAM1 ID1 ID3 IDO1 IER3 IFI16 IFI27 IFI35 IFI6 IFIH1 IFIT1 IFIT2 IFITM1 IFITM3 IFNA1 IFNA13 IFNA14 IFNA2 IFNA4 IFNA7 IFNAR1 IFNB1 IFNG IFNGR1 IFNGR2 IFNL1 IFNL3 IFT54 IFT57 IGBP1 IGF1R IGF2BP1 IGFBP1 IGFBP2 IKBIP IKBKB IKBKE IKBKG IKZF1 IKZF3 IL10 IL10RA IL11 IL11RA IL12A IL12B IL12RB1 IL12RB2 IL13 IL13RA1 IL13RA2 IL15 IL15RA IL16 IL17RA IL17RB IL17RD IL18 IL18BP IL1A IL1B IL1R1 IL1R2 IL1RAP IL1RN IL2 IL21 IL23A IL23R IL27 IL2RA IL2RB IL2RG IL3 IL33R IL3RA IL4 IL4R IL5 IL5RA IL6 IL6R IL6ST IL7 IL7R IL9 IL9R ILF2 ILF3 ILK IMPDH2 INA ING3 ING4 INHA INHBA INPP5D INSR IP6K2 IQGAP1 IRAK1 IRAK1BP1 IRAK2 IRAK3 IRAK4 IRF1 IRF2 IRF2BP1 IRF2BP2 IRF3 IRF4 IRF5 IRF6 IRF7 IRF8 IRF9 IRS1 IRS2 IRS4 ISG15 ISG20 ITCH ITGA5 ITGAM ITGB1 ITGB1BP1 ITGB1BP2 ITGB3 ITGB3BP ITGB5 ITGB6 ITK ITPR1 ITPR3 ITSN1 JAK1 JAK2 JAK3 JAZF1 JDP2 JKAMP JUN JUNB JUND JUP KANK1 KAT2A KAT2B KAT5 KCNA4 KCNA5 KCNH2 KCNJ10 KCNJ15 KCNJ2 KCNJ4 KCNQ1 KCTD10 KDR KEAP1 KHSRP KIF11 KIF1B KIF3A KIF5B KIFAP3 KIT KLF11 KLF6 KLK1 KLK3 KLK5 KLK7 KPNA1 KPNA2 KPNA3 KPNA4 KPNA6 KPNB1 KRAS KRIT1 KRT10 KRT18 KRT5 KRT6B KRT77 KRT8 KSR1 KSR2 LAMA5 LAMB1 LAMTOR3 LAT LAT2 LCK LCN2 LCP2 LDHB LEF1 LEO1 LGALS3 LGTN LIG4 LILRA4 LILRB1 LILRB2 LIMD1 LITAF LMO1 LMO7 LNPEP LPAR2 LRP2 LRP6 LRR1 LRRC1 LRRC41 LRRC7 LSM2 LTA LTB LTBR LTK LUC7L LUC7L3 LY86 LY96 LYN LZTS2 MAD2L1 MAF MAGEA11 MALT1 MAN2A2 MAP1A MAP1B MAP1LC3A MAP1LC3B MAP2K1 MAP2K2 MAP2K3 MAP2K4 MAP2K5 MAP2K6 MAP2K7 MAP3K1 MAP3K10 MAP3K11 MAP3K13 MAP3K14 MAP3K2 MAP3K20 MAP3K3 MAP3K4 MAP3K5 MAP3K6 MAP3K7 MAP3K8 MAP4 MAP4K1 MAP4K4 MAPK1 MAPK10 MAPK11 MAPK12 MAPK13 MAPK14 MAPK3 MAPK8 MAPK8IP1 MAPK8IP2 MAPK8IP3 MAPK9 MAPKAP1 MAPKAPK2 MAPKAPK3 MAPKAPK5 MAPT MARK3 MAS1 MASP1 MASP2 MAVS MBD1 MBD2 MBD3 MBD3L2 MBL2 MBP MCC MCL1 MCM3 MCM7 MDM2 MEAF6 MED1 MED10 MED14 MED23 MEF2A MEFV MEIS2 MEN1 MERTK MET METTL1 MFN2 MITF MKNK1 MKNK2 MLANA MLST8 MMP1 MMP12 MMP13 MMP14 MMP2 MMP23B MMP3 MMP7 MMP8 MMP9 MNAT1 MORF4L1 MPL MPP1 MPP2 MPP3 MRE11 MRPL15 MRPL44 MRPS18B MRPS22 MRPS34 MS4A1 MSN MST1R MSX1 MT-ND6 MTA1 MTA2 MTCP1 MTMR2 MTOR MTREX MUC1 MX1 MXD1 MYB MYBPC2 MYC MYCBP2 MYD88 MYH1 MYH9 MYL6 MYLK MYLK2 MYO1E MYO5A MYO5B MYO6 MYT1 N4BP1 NAIP NAT1 NBN NBR1 NCF1 NCF2 NCF4 NCK1 NCK2 NCOA2 NCOA3 NCOR1 NCOR2 NDN NDUFA9 NDUFAF1 NDUFB10 NDUFB6 NDUFB9 NDUFS3 NEDD4 NEDD8 NEDD9 NEFL NEK1 NEK2 NEU1 NF1 NF2 NFAM1 NFATC1 NFATC2 NFATC4 NFE2 NFE2L2 NFIA NFKB1 NFKB2 NFKBIA NFKBIB NFKBIE NFKBIL1 NFKBIZ NFYA NFYB NFYC NGEF NGF NGFR NHERF1 NIN NIPSNAP3A NKAP NKIRAS1 NLRC4 NLRP1 NLRP10 NLRP12 NLRP2 NLRP3 NLRP4 NLRP7 NLRX1 NMI NMU NOD1 NOD2 NONO NOP10 NOS2 NOTCH1 NOX1 NOX4 NOXA1 NOXO1 NPAS2 NPM1 NPR2 NPRL2 NQO2 NR1H2 NR1H4 NR2E1 NR3C1 NR4A2 NR5A2 NSF NTRK1 NTRK2 NTRK3 NUAK1 NUCB2 NUCLEOLIN NUDT2 NUMBL NUP153 NUP214 OAS1 OAS2 OCLN OGN OLFM4 OPN1LW OPTN OTUD4 OTUD5 P2RX7 PA2G4 PABPC1 PAFAH1B2 PAK1 PAK2 PAK3 PARD3 PARD6A PARD6B PARD6G PARN PARP1 PATJ PAWR PAX2 PAX3 PAX5 PAX8 PBX1 PBX2 PCBP2 PCK1 PDCD10 PDCD4 PDE4A PDE4C PDE4D PDE4DIP PDE6D PDE8A PDGFA PDGFB PDGFRB PDK1 PDPK1 PDZD2 PEA15 PEBP1 PELI1 PELI2 PELI3 PER1 PF4 PFKFB3 PFN1 PFN2 PGAM1 PGAM4 PGC PGLYRP1 PGLYRP3 PGLYRP4 PGM1 PHB1 PHLPP1 PHLPP2 PIAS1 PIAS2 PIAS3 PIAS4 PIGR PIK3AP1 PIK3CA PIK3CB PIK3CD PIK3CG PIK3R1 PIK3R2 PIK3R3 PIM2 PIN1 PIP5K1C PITX1 PITX2 PJA1 PKD1 PKLR PKM PKN1 PKN2 PKP2 PKP4 PLA2G4A PLAC8 PLAT PLAUR PLCB2 PLCE1 PLCG1 PLCG2 PLD1 PLD2 PLEKHO1 PLG PLK1 PLK3 PLP2 PMAIP1 PML PNN POLDIP3 POLR1C POLR3A POLR3B POLR3C POLR3D POLR3E POLR3F POLR3G POLR3GL POLR3H POU2F1 POU3F2 PPARG PPARGC1A PPBP PPIA PPIB PPIG PPM1A PPM1B PPP1CA PPP1CC PPP1R12A PPP1R12B PPP1R12C PPP1R14A PPP1R15A PPP1R16A PPP2CA PPP2CB PPP2R1A PPP2R5B PPP2R5D PPP3CA PPP4C PPP6C PPP6R1 PPP6R2 PPP6R3 PRDM1 PRDX1 PRDX3 PREX1 PREX2 PRKAA1 PRKAA2 PRKACA PRKACB PRKAR1A PRKCA PRKCB PRKCD PRKCE PRKCG PRKCI PRKCQ PRKCSH PRKCZ PRKD1 PRKDC PRKG1 PRKN PRKRA PRL PRLHR PRLR PRMT1 PRMT5 PRMT6 PROX1 PRPF31 PRPF6 PRR5L PRTN3 PSEN1 PSEN2 PSKH1 PSMA7 PSMB10 PSMB5 PSMB8 PSMB9 PSMC1 PSMC2 PSMC3 PSMC5 PSMC6 PSMD1 PSMD11 PSMD12 PSMD13 PSMD2 PSMD3 PSMD4 PSMD7 PSTPIP1 PTAFR PTBP1 PTCH1 PTCRA PTEN PTGES3 PTGS2 PTK2 PTK2B PTK6 PTMA PTN PTPA PTPN1 PTPN11 PTPN13 PTPN2 PTPN6 PTPN7 PTPRB PTPRC PTPRF PTPRJ PTPRM PTPRU PTX3 PXN PYCARD PYDC1 PYDC2 RAB11A RAB11FIP5 RAB27A RAB2A RAB40C RAB4A RAB4B RABAC1 RAC1 RAC2 RACK1 RAD17 RAD51 RAF1 RALA RALB RALBP1 RALGDS RANBP9 RANGAP1 RAP1A RAP1B RAP1GDS1 RAP2A RARA RARG RASA1 RASGRP1 RASIP1 RASSF1 RASSF2 RASSF7 RB1 RB1CC1 RBBP4 RBBP7 RBBP8 RBCK1 RBL1 RBL2 RBM10 RBM39 RBMX RBMXL2 RBP3 RBP5 RBPJ RBX1 RCAN1 RDX REL RELA RELB RELN REST RFX5 RFXANK RGL2 RHEB RHEBL1 RHOA RHOB RHOD RHOG RICTOR RIGI RIN1 RIPK1 RIPK2 RIPK3 RIPK4 RIT1 RIT2 RLF RND1 RNF125 RNF135 RNF216 RNF31 RNF5 RNF7 ROCK2 ROR2 RPA2 RPL13A RPL28 RPL6 RPLP0 RPLP2 RPS27A RPS3 RPS4X RPS6 RPS6KA1 RPS6KA2 RPS6KA3 RPS6KA4 RPS6KA5 RPS6KB1 RPTOR RRAGA RRAGB RRAGC RRAGD RRAS RRAS2 RS1 RSAD2 RSF1 RTKN RUNX1 RUSC1 RUVBL1 RUVBL2 RXRA S100A12 S100A13 S100A8 S100A9 SAE1 SAFB SARM1 SARS2 SCAMP5 SCD SCN4A SCTR SDC1 SDCBP SDCCAG8 SDHAF2 SEC61B SEL1L SELE SERBP1 SERPINA1 SERPINA3 SERPINB3 SERPINB4 SERPINB5 SERPINB9 SERPINC1 SERPING1 SERTAD1 SET SETDB1 SF3B4 SFN SFPQ SFTPA2 SFTPD SGK1 SGK2 SH3GL2 SH3KBP1 SH3RF1 SHC1 SHOC2 SIAH1 SIAH2 SIGIRR SIK2 SIN3A SIN3B SIRPA SIRPB1 SIRT1 SIVA1 SIX1 SKIL SKP1 SKP2 SLC16A7 SLC1A7 SLC22A17 SLC22A8 SLC26A3 SLC26A9 SLC2A3 SLC2A4 SLC30A9 SLC36A1 SLC37A4 SLC4A1 SLC4A7 SLC5A5 SLC5A6 SLC6A12 SLC6A3 SMAD1 SMAD2 SMAD3 SMAD4 SMAD6 SMAD7 SMARCA2 SMARCA4 SMARCB1 SMARCC1 SMARCC2 SMARCD3 SMARCE1 SMG1 SMUG1 SMURF1 SNAI1 SNAI2 SNAPIN SNCA SNCAIP SNCB SNCG SNRPA SNRPD1 SNTA1 SNX27 SOCS1 SOCS2 SOCS3 SOCS4 SOCS5 SOCS7 SORBS3 SOS1 SOS2 SOX17 SP1 SP100 SP2 SP3 SPAG9 SPARC SPEN SPI1 SPIB SPN SPOP SPRY1 SPRY2 SPRY4 SPSB1 SPSB2 SPTAN1 SQLE SQSTM1 SRC SRCAP SREBF1 SREBF2 SREK1 SRF SRSF7 SRY SSB SSR2 SSRP1 SSTR1 SSX1 SSX2 STAB1 STAB2 STAG2 STAP2 STARD13 STAT1 STAT2 STAT3 STAT4 STAT5A STAT5B STAT6 STAU1 STEEP1 STING1 STIP1 STK4 STMN1 STMN3 STRADB STRAP STX8 STXBP1 SUB1 SUGT1 SUMO1 SUPT5H SYK SYNCRIP SYTL1 TAB1 TAB2 TAB3 TAC3 TAF7 TAGLN TAL1 TANK TAOK1 TAOK2 TAP1 TAPBP TAX1BP1 TBC1D4 TBC1D7 TBK1 TBKBP1 TBL1XR1 TBL1Y TBP TBPL1 TCEA2 TCF3 TCF4 TCF7L2 TCL1A TCP1 TDG TDP2 TEK TELO2 TERF1 TF TFAP2A TFDP1 TFDP3 TFF1 TFG TFR2 TFRC TGFA TGFB1 TGFB2 TGFB3 TGFBR1 TGFBR2 TGFBR3 TGFBRAP1 TH THBS1 THEM4 TIA1 TIAL1 TIAM1 TICAM1 TIMP1 TIPRL TIRAP TJP1 TJP3 TKFC TKT TLR1 TLR10 TLR2 TLR3 TLR4 TLR5 TLR6 TLR7 TLR8 TLR9 TM4SF4 TNF TNFAIP1 TNFAIP2 TNFAIP3 TNFRSF10A TNFRSF10B TNFRSF10C TNFRSF11A TNFRSF13B TNFRSF13C TNFRSF14 TNFRSF17 TNFRSF18 TNFRSF1A TNFRSF1B TNFRSF4 TNFRSF8 TNFRSF9 TNFSF10 TNFSF13B TNFSF14 TNIK TNIP1 TNIP2 TNIP3 TNK2 TNKS TNS2 TOLLIP TOPORS TP53 TP53BP1 TP53RK TP63 TP73 TPD52L1 TPP1 TPX2 TRADD TRAF1 TRAF2 TRAF3 TRAF3IP2 TRAF4 TRAF5 TRAF6 TRAF7 TRAIP TRAP1 TREM1 TREM2 TREX1 TRIB3 TRIM16 TRIM21 TRIM25 TRIM26 TRIM27 TRIM28 TRIM37 TRIO TRIP6 TRMT1L TRPA1 TRPC4AP TRRAP TSC1 TSC2 TSC22D3 TSHR TTC1 TTR TUBA1A TUBA1B TUBA4A TUBB TUBB3 TUFM TXLNA TXN TXNDC9 TXNIP TYK2 TYR TYRO3 TYROBP TYRP1 UBA1 UBA2 UBAC1 UBB UBE2D1 UBE2D2 UBE2D3 UBE2E1 UBE2E3 UBE2I UBE2L3 UBE2L6 UBE2N UBE2V2 UBE4B UBQLN1 UBQLN2 UCHL1 ULK1 ULK2 UMOD UPK2 UQCRC2 USF1 USF2 USHBP1 USP7 USP9X VAMP8 VARS1 VASP VAV1 VCAM1 VCAN VCL VCP VDR VEGFA VHL VIL1 VIM VIPR2 VPS72 VTI1B VTN VWF WAS WASF1 WASF3 WBP11 WDR4 WDR62 WDR77 WEE1 WIZ WRN WSB1 WWC1 WWOX WWP1 XAF1 XIAP XPO1 XRCC5 XRCC6 YBX1 YEATS4 YES1 YJEFN3 YWHAB YWHAE YWHAG YWHAH YWHAQ YWHAZ ZAP70 ZBED3 ZBP1 ZBTB16 ZBTB17 ZC3HC1 ZEB1 ZEB2 ZFP36 ZFP36L1 ZFYVE27 ZMYND11 ZNF143 ZNF239 ZNF24 ZNF433 ZNF615 ZNF672 ZNRD2 ZYX

Column: 1752-0509-4-117-S1.XLS-InnateDB_interactome_human_gene-Ensembl_gene_ID
Genes (2019): A2M AAMP ABCA1 ABCC2 ABCC4 ABL1 ABR ABRAXAS2 ACAP1 ACHE ACKR1 ACKR2 ACTA2 ACTB ACTL6A ACTN1 ACTN2 ACVR1 ACVR1B ACVR2A ACVR2B ACVRL1 ADAM17 ADAMTS13 ADAMTS6 ADAP1 ADGRB2 ADGRB3 ADH5 ADH6 ADIPOQ ADRA1D ADRA2A ADRB1 ADRB2 AFDN AFP AGT AGTR1 AGTR2 AHR AICDA AIM2 AJAP1 AJUBA AK1 AKNA AKT1 AKT1S1 AKT2 AKT3 ALK ALOX15 ALOX5 ALPI ALPL ALPP ALS2 ANK2 ANKHD1 ANP32A ANXA2 ANXA5 AP1B1 AP2M1 AP3B1 APAF1 APBB1 APBB2 APC APEX1 APP APPL1 APPL2 AQP3 AR ARAF ARF1 ARF6 ARFGEF2 ARHGAP21 ARHGDIA ARHGEF1 ARHGEF11 ARHGEF12 ARHGEF28 ARHGEF6 ARHGEF7 ARNT ARRB1 ARRB2 ARVCF ASCC2 ASL ATF1 ATF2 ATF3 ATF4 ATF7 ATG12 ATG13 ATG16L1 ATG5 ATM ATP1A1 ATP1A3 ATP1B2 ATP2B1 ATP2B2 ATP2B4 ATP6V0B ATR ATRX ATXN1 AURKA AXIN1 AXL AZI2 B2M B4GALT1 BABAM1 BABAM2 BAD BAG2 BAG6 BANF1 BARD1 BATF BAX BBC3 BCAR1 BCL10 BCL11B BCL2 BCL2A1 BCL2L1 BCL2L11 BCL3 BCL6 BCL9 BCR BECN1 BEX3 BGN BID BIN1 BIRC2 BIRC3 BIRC5 BIRC6 BIRC7 BLM BLNK BLVRA BMF BMP2 BMP3 BMP6 BMP7 BMPR1A BMPR1B BMPR2 BMX BNIP3 BNIP3L BRAF BRAP BRCA1 BRCA2 BRCC3 BRD2 BRD7 BRD8 BRF2 BST2 BTBD10 BTF3 BTK BTRC C1QA C1QB C1QBP C1QC C1R C1S C3 C3AR1 C4B CAD CALCOCO2 CALD1 CALM1 CALM2 CALM3 CAMK1G CAMK2A CAMK2B CAMK2D CAMK2G CAMP CAND1 CANX CAPN1 CAPN2 CAPNS1 CARD10 CARD11 CARD16 CARD6 CARD8 CARD9 CARHSP1 CASK CASP1 CASP10 CASP2 CASP3 CASP4 CASP5 CASP6 CASP7 CASP8 CASP8AP2 CASP9 CAT CAV1 CBL CBLB CBX5 CCDC50 CCDC88A CCL1 CCL11 CCL13 CCL17 CCL19 CCL2 CCL20 CCL21 CCL22 CCL26 CCL7 CCL8 CCM2 CCNA1 CCNA2 CCNB1 CCNC CCND1 CCND2 CCNE1 CCNG2 CCR1 CCR2 CCR3 CCR5 CCT5 CD14 CD1D CD200 CD247 CD28 CD2AP CD300LB CD36 CD37 CD38 CD3D CD3E CD3G CD4 CD40 CD40LG CD44 CD46 CD47 CD63 CD68 CD69 CD74 CD82 CD9 CDC25A CDC34 CDC37 CDC42 CDC42EP1 CDC73 CDH1 CDH2 CDH24 CDH3 CDH5 CDK1 CDK2 CDK6 CDK9 CDKN1A CDKN1B CDKN1C CDKN2A CDKN2B CDR2 CDX2 CDYL CEACAM1 CEACAM3 CEBPB CEBPD CELSR3 CENPE CFH CFHR4 CFI CFLAR CFTR CHD3 CHD8 CHEK1 CHEK2 CHRNA1 CHST11 CHTF8 CHUK CIITA CIRSR CISH CLEC1B CLEC4C CLEC7A CLEC9A CLIP1 CLIP3 CLK2 CLTC CLU CMC4 CNN3 CNPY3 COL1A2 COL3A1 COL4A2 COL5A1 COMMD1 COPB1 COPS2 COPS3 COPS4 COPS5 COPS6 COPS7A COPS8 CR2 CREB1 CREBBP CREM CRK CRKL CRP CRTAM CRYAB CSDC2 CSF1 CSF1R CSF2 CSF2RA CSF2RB CSF3R CSK CSNK1A1 CSNK1E CSNK1G2 CSNK2A1 CSNK2A2 CSNK2B CST5 CST9 CSTF2 CTBP1 CTBS CTCF CTLA4 CTNNA1 CTNNAL1 CTNNB1 CTNND1 CTNND2 CTPS1 CTR9 CTSB CTSD CTSG CTSS CTTN CUEDC2 CUL1 CUL2 CUL3 CUL4A CUL4B CUL5 CUL7 CUX2 CXCL1 CXCL10 CXCL11 CXCL12 CXCL13 CXCL2 CXCL3 CXCL5 CXCL6 CXCL8 CXCL9 CXCR1 CXCR2 CXCR4 CYB5A CYBA CYBB CYLD CYP1A1 CYTH1 CYTIP DAB2IP DAP3 DAPK1 DAPK3 DCTN1 DDIT3 DDX1 DDX17 DDX24 DDX3X DDX5 DEDD DEDD2 DEF6 DEFA1 DEFB1 DEFB4A DFFA DGKZ DHRS7 DHX36 DHX58 DHX9 DIABLO DISC1 DKC1 DKK1 DLG1 DLG4 DMAP1 DMRTB1 DNAH1 DNAJA1 DNAJA3 DNAJB11 DNAJC3 DNM1 DNMT1 DOCK1 DOCK7 DOK1 DR1 DRAP1 DSP DST DUOX2 DUSP1 DUSP10 DUSP16 DUSP2 DUSP26 DUSP4 DUSP6 DUT DVL2 DYNC1H1 DYNC2I2 DYNLL1 DYRK1B DYRK2 E2F1 E2F4 E2F6 E4F1 EBAG9 EBI3 ECHS1 ECSIT EDA2R EDARADD EED EEF1A1 EEF1D EEF2 EEF2K EFEMP2 EGFR EGLN1 EGLN3 EGR1 EGR2 EGR3 EHMT2 EIF1 EIF1B EIF2AK2 EIF2D EIF3A EIF3B EIF3C EIF3D EIF3E EIF3F EIF3G EIF3H EIF3I EIF3J EIF4A1 EIF4A2 EIF4A3 EIF4B EIF4E EIF4E2 EIF4EBP1 EIF4EBP2 EIF4ENIF1 EIF4G1 EIF4G2 EIF4G3 EIF4H ELANE ELAVL1 ELAVL4 ELF1 ELF3 ELK1 ELK4 ELL2 ELOA ELOB ELOC ELP1 ELP2 ELP3 ELP4 EMD ENG ENTREP3 EP300 EP400 EPAS1 EPB41L1 EPC1 EPC2 EPOR EPRS1 ERAP1 ERAP2 ERBB2 ERBB4 ERBIN ERCC2 ERCC3 ERCC5 ERLIN1 ERRFI1 ESPL1 ESR1 ETS1 ETV6 EVL EWSR1 EXOC2 EXOC3 EXOC4 EXOSC2 EZH2 EZR F11R F2RL1 FABP1 FADD FAF1 FANCA FANCF FAS FASLG FBH1 FBN1 FBXO2 FBXO25 FBXO27 FBXO31 FBXO4 FBXO42 FBXO44 FBXO5 FBXO6 FBXO7 FBXW11 FBXW2 FBXW5 FBXW8 FCER1G FCER2 FCGR1A FCGR2A FCGRT FCN2 FEM1B FEZ1 FEZ2 FGA FGF2 FGF20 FGFR1 FGG FGR FHL1 FHL2 FHL3 FKBP14 FKBP1A FKBP4 FKBP8 FLI1 FLNA FLT1 FLT3 FN1 FOS FOSL1 FOSL2 FOXA1 FOXG1 FOXK2 FOXO1 FOXO3 FOXO4 FOXP3 FRAT2 FSHR FTH1 FUS FUT7 FXR1 FYN GAB1 GAB2 GABARAP GABARAPL1 GABARAPL2 GABPA GABPB1 GADD45A GAPDH GAS6 GATA1 GATA2 GATA3 GATA4 GBP1 GCKR GCLC GCLM GCM1 GDA GDF5 GEMIN4 GEMIN5 GFAP GFI1B GHR GIPC1 GIT2 GJB2 GLDC GLI2 GLI3 GLMN GMEB1 GNA11 GNA15 GNAI2 GNAQ GNAS GOLGA2 GOPC GORASP2 GP1BA GPHN GPRASP1 GPS1 GPS2 GPSM2 GRB10 GRB2 GRIN2C GRIP1 GSK3B GSPT1 GSR GTF2B GTF2F1 GUCY1A1 GUCY1A2 GULP1 GZMA GZMB GZMH GZMK GZMM H1-4 H2BC21 H3-3A H3-3B H3-4 H4C16 HABP2 HABP4 HAL HAX1 HBA2 HCK HDAC1 HDAC2 HDAC3 HDAC4 HDAC5 HDAC7 HERC3 HERC6 HFE HGF HGS HHAT HIF1A HINT1 HJV HLA-A HLA-DRA HLA-G HMGA1 HMGA2 HMGB1 HMGCR HNF1A HNF4A HNRNPA1 HNRNPA2B1 HNRNPC HNRNPD HNRNPK HNRNPM HNRNPU HNRNPUL1 HOPX HOXA9 HOXC6 HRAS HSD17B2 HSD17B4 HSF1 HSF4 HSP90AA1 HSP90AB1 HSP90B1 HSPA1A HSPA1B HSPA4 HSPA5 HSPA6 HSPA8 HSPB1 HSPB2 HSPD1 HTR2B HTR2C HTR6 HTRA2 HTRA4 HTT ICAM1 ID1 ID3 IDO1 IER3 IFI16 IFI27 IFI35 IFI6 IFIH1 IFIT1 IFIT2 IFITM1 IFITM3 IFNA1 IFNA13 IFNA14 IFNA2 IFNA4 IFNA7 IFNAR1 IFNAR2 IFNB1 IFNG IFNGR1 IFNGR2 IFNL1 IFNL3 IFT54 IFT57 IGBP1 IGF1R IGF2BP1 IGFBP1 IGFBP2 IKBIP IKBKB IKZF1 IKZF3 IL10 IL10RA IL11 IL11RA IL12A IL12B IL12RB1 IL12RB2 IL13 IL13RA1 IL13RA2 IL15 IL15RA IL16 IL17RA IL17RB IL17RD IL18 IL18BP IL1A IL1B IL1R1 IL1R2 IL1RAP IL1RN IL2 IL21 IL23A IL23R IL27 IL2RA IL2RB IL2RG IL3 IL33R IL3RA IL4 IL4R IL5 IL5RA IL6 IL6R IL6ST IL7 IL7R IL9 IL9R ILF2 ILF3 ILK IMPDH2 INA ING3 ING4 INHA INHBA INPP5D INSR IP6K2 IQGAP1 IRAK1 IRAK1BP1 IRAK2 IRAK3 IRAK4 IRF1 IRF2 IRF2BP1 IRF2BP2 IRF3 IRF4 IRF5 IRF6 IRF7 IRF8 IRF9 IRS1 IRS2 IRS4 ISG15 ISG20 ITCH ITGA5 ITGAM ITGB1 ITGB1BP1 ITGB1BP2 ITGB3BP ITGB5 ITGB6 ITK ITPR1 ITPR3 ITSN1 JAK1 JAK2 JAK3 JAZF1 JDP2 JKAMP JUN JUNB JUND JUP KANK1 KAT2A KAT2B KAT5 KCNA4 KCNA5 KCNH2 KCNJ10 KCNJ15 KCNJ2 KCNJ4 KCNQ1 KCTD10 KDR KEAP1 KHSRP KIF11 KIF1B KIF3A KIF5B KIFAP3 KIT KLC1 KLF11 KLF6 KLK1 KLK3 KLK5 KLK7 KPNA1 KPNA2 KPNA3 KPNA4 KPNA6 KPNB1 KRAS KRIT1 KRT10 KRT18 KRT5 KRT6B KRT77 KRT8 KSR1 KSR2 LAMA5 LAMB1 LAMTOR3 LAT LAT2 LCK LCN2 LCP2 LDHB LEF1 LEO1 LGALS3 LIG4 LILRB1 LILRB2 LIMD1 LITAF LMO1 LMO7 LNPEP LPAR2 LRP2 LRP6 LRR1 LRRC1 LRRC41 LRRC7 LSM2 LTA LTBR LTK LUC7L LUC7L3 LY86 LY96 LZTS2 MAD2L1 MAF MAGEA11 MALT1 MAN2A2 MAP1A MAP1B MAP1LC3A MAP1LC3B MAP2K1 MAP2K2 MAP2K3 MAP2K4 MAP2K5 MAP2K6 MAP2K7 MAP3K1 MAP3K10 MAP3K11 MAP3K13 MAP3K14 MAP3K2 MAP3K20 MAP3K3 MAP3K4 MAP3K5 MAP3K6 MAP3K7 MAP3K8 MAP4 MAP4K1 MAP4K4 MAPK1 MAPK10 MAPK11 MAPK12 MAPK13 MAPK14 MAPK3 MAPK8 MAPK8IP1 MAPK8IP2 MAPK8IP3 MAPK9 MAPKAP1 MAPKAPK2 MAPKAPK3 MAPKAPK5 MAPT MARK3 MAS1 MASP1 MASP2 MAVS MBD1 MBD2 MBD3 MBD3L2 MBL2 MBP MCC MCL1 MCM3 MCM7 MDM2 MEAF6 MED1 MED10 MED14 MED23 MEF2A MEFV MEIS2 MEN1 MERTK MET METTL1 MFN2 MITF MKNK1 MKNK2 MLANA MLST8 MMP1 MMP13 MMP14 MMP2 MMP23B MMP24OS MMP3 MMP7 MMP8 MMP9 MNAT1 MORF4L1 MPL MPP1 MPP2 MPP3 MRE11 MRPL15 MRPL44 MRPS18B MRPS22 MRPS34 MS4A1 MSN MST1R MSX1 MTA1 MTA2 MTCP1 MTMR2 MTOR MTREX MUC1 MX1 MXD1 MYB MYBPC2 MYC MYCBP2 MYD88 MYH1 MYH9 MYL6 MYLK MYLK2 MYO1E MYO5A MYO5B MYO6 MYT1 N4BP1 NAT1 NBN NBR1 NCF1 NCF2 NCF4 NCK1 NCK2 NCOA2 NCOA3 NCOR1 NCOR2 NDN NDUFA13 NDUFA9 NDUFAF1 NDUFB10 NDUFB6 NDUFB9 NDUFS3 NEDD4 NEDD8 NEDD9 NEK1 NEK2 NEU1 NF1 NF2 NFAM1 NFATC1 NFATC2 NFATC4 NFE2 NFE2L2 NFIA NFKB1 NFKB2 NFKBIA NFKBIB NFKBIE NFKBIL1 NFKBIZ NFYA NFYB NFYC NGEF NGF NGFR NHERF1 NIN NIPSNAP3A NKAP NKIRAS1 NLRC4 NLRP1 NLRP10 NLRP12 NLRP2 NLRP3 NLRP4 NLRP7 NLRX1 NME1-NME2 NMI NMU NOD1 NOD2 NONO NOP10 NOS2 NOTCH1 NOX1 NOX4 NOXA1 NOXO1 NPAS2 NPM1 NPR2 NPRL2 NQO2 NR1H2 NR1H4 NR2E1 NR3C1 NR4A2 NR5A2 NSF NTRK1 NTRK2 NTRK3 NUAK1 NUCB2 NUCLEOLIN NUDT2 NUMBL NUP153 NUP214 OAS1 OAS2 OCLN OGN OLFM4 OPN1LW OPTN OTUD4 OTUD5 P2RX7 PA2G4 PABPC1 PAFAH1B2 PAK1 PAK2 PAK3 PARD3 PARD6A PARD6B PARD6G PARN PARP1 PATJ PAWR PAX2 PAX3 PAX5 PAX8 PBX1 PBX2 PCBP2 PCK1 PDCD10 PDCD4 PDE4A PDE4C PDE4D PDE4DIP PDE6D PDE8A PDGFA PDGFB PDGFRB PDK1 PDPK1 PDZD2 PEA15 PEBP1 PEDS1-UBE2V1 PELI1 PELI2 PELI3 PER1 PF4 PFKFB3 PFN1 PFN2 PGAM1 PGC PGLYRP1 PGLYRP3 PGLYRP4 PGM1 PHB1 PHLPP1 PHLPP2 PIAS1 PIAS2 PIAS3 PIAS4 PIGR PIK3AP1 PIK3CA PIK3CB PIK3CD PIK3CG PIK3R1 PIK3R2 PIK3R3 PIM2 PIN1 PIP5K1C PITX1 PITX2 PJA1 PKD1 PKLR PKM PKN1 PKN2 PKP2 PKP4 PLA2G4A PLAC8 PLAT PLAUR PLCB2 PLCE1 PLCG1 PLCG2 PLD1 PLD2 PLEKHO1 PLG PLK1 PLK3 PLP2 PMAIP1 PML PNN POLDIP3 POLR1C POLR3A POLR3B POLR3C POLR3D POLR3E POLR3F POLR3G POLR3GL POLR3H POU2F1 POU3F2 PPARG PPARGC1A PPBP PPIA PPIB PPIG PPM1A PPM1B PPP1CA PPP1CC PPP1R12A PPP1R12B PPP1R12C PPP1R14A PPP1R15A PPP1R16A PPP2CA PPP2CB PPP2R1A PPP2R5B PPP2R5D PPP3CA PPP4C PPP6C PPP6R1 PPP6R2 PPP6R3 PRDM1 PRDX1 PRDX3 PREX1 PREX2 PRKAA1 PRKAA2 PRKACA PRKACB PRKAR1A PRKCA PRKCB PRKCD PRKCE PRKCG PRKCI PRKCQ PRKCSH PRKCZ PRKD1 PRKG1 PRKN PRKRA PRL PRLHR PRLR PRMT1 PRMT5 PRMT6 PROX1 PRPF31 PRPF6 PRR5 PRR5L PRTN3 PSEN1 PSEN2 PSKH1 PSMA7 PSMB10 PSMB5 PSMB8 PSMC1 PSMC2 PSMC3 PSMC5 PSMC6 PSMD1 PSMD11 PSMD12 PSMD13 PSMD2 PSMD3 PSMD4 PSMD7 PSTPIP1 PTAFR PTBP1 PTCH1 PTCRA PTEN PTGES3 PTGS2 PTK2 PTK2B PTK6 PTMA PTN PTPA PTPN1 PTPN11 PTPN13 PTPN2 PTPN6 PTPN7 PTPRB PTPRC PTPRF PTPRJ PTPRM PTPRU PTX3 PXN PYCARD PYDC1 RAB11A RAB11FIP5 RAB27A RAB2A RAB40C RAB4A RAB4B RABAC1 RAC1 RAC2 RACK1 RAD17 RAD51 RAF1 RALA RALB RALBP1 RALGDS RANBP9 RANGAP1 RAP1A RAP1B RAP1GDS1 RAP2A RARA RARG RASA1 RASGRP1 RASIP1 RASSF1 RASSF2 RASSF7 RB1 RB1CC1 RBBP4 RBBP7 RBBP8 RBCK1 RBL1 RBL2 RBM10 RBM39 RBMX RBMXL2 RBP5 RBPJ RBX1 RCAN1 RDX REL RELA RELB RELN REST RFX5 RFXANK RHEB RHEBL1 RHOA RHOB RHOD RHOG RICTOR RIGI RIN1 RIPK1 RIPK2 RIPK3 RIPK4 RIT1 RIT2 RLF RND1 RNF125 RNF135 RNF216 RNF31 RNF5 RNF7 ROCK2 ROR2 RPA2 RPL13A RPL28 RPL6 RPLP0 RPLP2 RPS27A RPS3 RPS4X RPS6 RPS6KA1 RPS6KA2 RPS6KA3 RPS6KA4 RPS6KA5 RPS6KB1 RPTOR RRAGA RRAGB RRAGC RRAGD RRAS RRAS2 RS1 RSAD2 RSF1 RTKN RUNX1 RUSC1 RUVBL1 RUVBL2 RXRA S100A12 S100A13 S100A8 S100A9 SAE1 SAFB SARM1 SARS2 SCAMP5 SCD SCN4A SCTR SDC1 SDCBP SDCCAG8 SDHAF2 SEC61B SEL1L SELE SEPTIN2 SEPTIN4 SEPTIN6 SERBP1 SERPINA1 SERPINA3 SERPINB3 SERPINB4 SERPINB5 SERPINB9 SERPINC1 SERPING1 SERTAD1 SET SETDB1 SF3B4 SFN SFPQ SFTPA1 SFTPA2 SFTPD SGK1 SGK2 SH3GL2 SH3KBP1 SH3RF1 SHC1 SHOC2 SIAH1 SIAH2 SIGIRR SIK2 SIKE1 SIN3A SIN3B SIRPA SIRPB1 SIRT1 SIVA1 SIX1 SKIL SKP1 SKP2 SLC16A7 SLC1A7 SLC22A17 SLC22A8 SLC26A3 SLC26A9 SLC2A11 SLC2A3 SLC2A4 SLC30A9 SLC36A1 SLC37A4 SLC4A1 SLC4A7 SLC5A5 SLC5A6 SLC6A12 SLC6A3 SMAD1 SMAD2 SMAD3 SMAD4 SMAD6 SMAD7 SMARCA2 SMARCA4 SMARCB1 SMARCC1 SMARCC2 SMARCD3 SMARCE1 SMG1 SMUG1 SMURF1 SNAI1 SNAI2 SNAPIN SNCA SNCAIP SNCB SNCG SNRPA SNRPD1 SNTA1 SNX27 SOCS1 SOCS2 SOCS3 SOCS4 SOCS5 SORBS3 SOS1 SOS2 SOX17 SP1 SP100 SP2 SP3 SPAG9 SPARC SPEN SPI1 SPN SPOP SPRY1 SPRY2 SPRY4 SPSB1 SPSB2 SPTAN1 SQLE SQSTM1 SRC SRCAP SREBF1 SREBF2 SREK1 SRF SRSF7 SRY SSB SSR2 SSRP1 SSTR1 SSX1 SSX7 STAB1 STAB2 STAG2 STAP2 STARD13 STAT1 STAT2 STAT3 STAT4 STAT5A STAT5B STAT6 STAU1 STEEP1 STING1 STIP1 STK4 STMN1 STMN3 STRADB STRAP STX8 STXBP1 SUB1 SUGT1 SUMO1 SUPT5H SYK SYNCRIP SYTL1 TAB1 TAB2 TAB3 TAC3 TAF7 TAGLN TAL1 TANK TAOK1 TAOK2 TAP1 TAP2 TAX1BP1 TBC1D4 TBK1 TBKBP1 TBL1XR1 TBL1Y TBP TBPL1 TCEA2 TCF3 TCF4 TCF7L2 TCL1A TCP1 TDG TDP2 TEK TELO2 TERF1 TF TFAP2A TFDP1 TFDP3 TFF1 TFG TFR2 TFRC TGFA TGFB1 TGFB2 TGFB3 TGFBR1 TGFBR2 TGFBR3 TGFBRAP1 TH THBS1 THEM4 TIA1 TIAL1 TIAM1 TICAM1 TIMP1 TIPRL TIRAP TJP1 TJP3 TKFC TKT TLR1 TLR10 TLR2 TLR3 TLR4 TLR5 TLR6 TLR7 TLR8 TM4SF4 TMED7 TNF TNFAIP1 TNFAIP2 TNFAIP3 TNFRSF10A TNFRSF10B TNFRSF10C TNFRSF11A TNFRSF13C TNFRSF14 TNFRSF17 TNFRSF18 TNFRSF1A TNFRSF1B TNFRSF4 TNFRSF8 TNFRSF9 TNFSF10 TNFSF13 TNFSF13B TNFSF14 TNIK TNIP1 TNIP2 TNIP3 TNK2 TNKS TNS2 TOLLIP TOPORS TP53 TP53BP1 TP53RK TP63 TP73 TPD52L1 TPP1 TPX2 TRADD TRAF1 TRAF2 TRAF3 TRAF3IP2 TRAF4 TRAF5 TRAF6 TRAF7 TRAIP TRAP1 TREM1 TREM2 TREX1 TRIB3 TRIM21 TRIM25 TRIM26 TRIM27 TRIM28 TRIM37 TRIO TRIP6 TRMT1L TRPA1 TRPC4AP TRRAP TSC1 TSC2 TSC22D3 TSHR TTC1 TTR TUBA1A TUBA1B TUBA4A TUBB TUFM TXLNA TXN TXNDC9 TYK2 TYR TYRO3 TYROBP TYRP1 UBA1 UBA2 UBAC1 UBB UBE2D1 UBE2D2 UBE2D3 UBE2E1 UBE2E3 UBE2I UBE2L3 UBE2L6 UBE2N UBE2V2 UBE4B UBQLN1 UBQLN2 UCHL1 ULK1 ULK2 UMOD UPK2 UQCRC2 USF1 USF2 USHBP1 USP7 USP9X VAMP8 VARS1 VASP VAV1 VCAM1 VCAN VCL VCP VDR VEGFA VHL VIL1 VIM VIPR2 VPS72 VTI1B VTN VWF WAS WASF1 WASF3 WBP11 WDR4 WDR45 WDR62 WDR77 WEE1 WIZ WRN WSB1 WWC1 WWOX WWP1 XAF1 XIAP XPO1 XRCC5 XRCC6 YBX1 YEATS4 YES1 YWHAB YWHAE YWHAG YWHAH YWHAQ YWHAZ ZAP70 ZBED3 ZBP1 ZBTB16 ZBTB17 ZC3HC1 ZEB1 ZEB2 ZFP36 ZFP36L1 ZFP91 ZFYVE27 ZMYND11 ZNF143 ZNF239 ZNF24 ZNF433 ZNF615 ZNF672 ZNRD2 ZYX
